Gene lists read by software from the paper's tables and supplementary files (Rummagene). Names were converted to human gene symbols, whatever the organism studied; row order is not kept.

Genes (1156): PHLDA1 UBE2E3 SMTNL2 PDZD2 PTK7 ANGPTL2 AFAP1L2 GDF3 LGALSL REC8 PRRX1 FABP5 FGF8 CCNA2 SNTG1 C1QTNF12 PLPP4 MIS18BP1 ALPK3 CUZD1 CST4 EPOR RNF212 CCT4 ADGRV1 UBE2S PTPRZ1 BNIP3 DUSP6 SKIDA1 NPFFR2 SULT1C4 TMEM92 MED12L NNAT TSPAN2 BAALC SLC36A4 PTCH1 MSH6 RPRM DGAT2 LRIG3 EFHC2 CECR2 CTH SOX15 PFKFB4 EFNB1 PTGES3 FAM178B FMN2 ARHGAP40 SNPH IRX2 WASF1 RBM20 TAFA4 AP1M2 CD1D MYL4 GRIN2A TSPAN12 CDH1 CDCA2 TUBB2A CRMP1 SMAD9 MXRA8 BUB3 CHST9 PAPSS1 EPHA1 SMAGP LDHA KDM5B PLAAT3 ADM MXI1 ZNF462 NTM NIPSNAP1 WNT5B FBLN2 HMMR FAM184B PAICS LDB2 WNT3 SRP9 VRTN GTSE1 POLR3G RBPMS2 KIF20B HAND1 BEX5 APLNR GGH DHCR7 CKS2 KIF4A EDIL3 LIPG FMOD KCNK12 RARRES2 MEX3B FKBP3 GYPB SC5D RHOBTB3 NOTCH4 CFC1 ART5 GKN2 RAMP2 SAMD11 TUNAR RALYL FGF13 COL4A5 SIX6 DOK4 SOD3 PORCN PRRX2 RCAN2 RGS4 SMPDL3B MIS18A FZD7 CLTRN NUF2 P3H2 EBPL TTYH1 ASRGL1 FYN ITM2A SHISA3 GAL ZIC1 GCNT2 NCAM1 SORL1 ISM1 COL18A1 CRHBP NR6A1 KIF5C LYPD6 KIF22 AASS MAGED2 CENPE SLC30A3 TKT GADD45A CFAP95 ECE1 CALB2 EPHB3 DNAJB6 ODAM DOCK6 TRPA1 GATA5 ISL1 MORF4L2 MYOCD KCNH2 MYO10 ZSCAN18 KIF1A LAPTM4B MINAR1 CYP26A1 TJP3 CDH13 ADRA2C DNMT3B IMPA2 NHERF2 DBNDD1 GPM6A VRK1 PLA2G2C PTH2 HTR1E LGR4 KLC3 TBX1 SAPCD2 RGN SPINT2 CCNG1 SOX2 NRG1 PRSS8 ATP1B2 MID1IP1 CA14 FBLN1 HES1 KIF23 EMX1 FBXO2 MFAP2 SPAG4 CDK1 SERPINH1 FBXO5 MAP7 HELLS ENHO GRID2 IMPDH2 PLSCR2 PAX2 MCM10 SOX4 TJP2 SLC27A6 SYNE2 ZWINT WLS DSP CKS1B RSPO4 ATRNL1 BAMBI SOX18 DIPK1B TAC3 KANK3 FRMD8 DES CDX2 TPBG MYH10 CENPF EPB41L2 NTS FABP7 F10 GPR37 MCAM TTC39B TFPI2 FHL2 UTS2 MSMO1 ZNF883 BOD1 GPRC5C FANCD2 THSD7A C1QL1 LRRTM1 ACOX3 LEFTY2 PCSK9 PSMA4 SAMD14 SNAI2 LRATD1 CXADR UNG APOBEC3D NOVA2 LDHD ADAM19 RAB3B LRFN5 SRY CR1L UBE2T CDT1 GADL1 SALL2 CD24 CCDC34 SFRP1 GNAL ERVH48-1 NTRK1 AK4 THY1 GPR143 SPINK5 PPP2R2B PIMREG COLEC11 SNCAIP HPGD RIT2 TCF21 FGFR1 RAB17 MYO6 RAB25 LEPR DDIT4 AMN1 PNCK MMP15 SPSB4 ZNF649 SALL3 ZNF608 GFPT2 ELAPOR2 TSPAN6 ASPG CKB SYNDIG1 PSD KIF2C PLPP1 ZNF770 ZFP42 IGSF10 CARHSP1 FOXF1 LIN7A KPNA2 GNG4 ST6GALNAC3 SRC ACTN3 BMP4 EHD3 B3GALNT1 FAM171A1 ERG DKK3 LRRC61 TLN2 RGS13 CDC6 UBE2C ETV2 ZSCAN10 FADS6 ZNF521 CPE APOBEC3G IGFBP2 SMAD6 NTN4 PCDH11X USP27X ZNF792 CDCA7L GJA1 HRK MDK OPHN1 EPHA2 TUBB6 CRISPLD1 HMGB2 ARSL TCEAL9 ANGPT2 PFN2 PMAIP1 ID3 EOMES SMARCA1 CDH11 SVEP1 SH3BGRL2 WDR86 GRIA4 PSMB5 SNAI1 FAT4 RFPL2 TBX3 SLC39A4 PRDX2 ASPM OLIG3 ITGA8 PKIB STEAP1B BIRC5 CCNB1 CENPW CXCL12 CDCA8 PRAC1 KDR OAF PROX1 RRAS2 FDPS JAKMIP1 ELN CEBPZ GPR83 GAD1 TRDN FNDC4 FEZF1 SERHL2 CNTFR PPP1R14A POU5F1 RAPGEF5 ICA1 LRRTM4 CDCA3 ADGRL3 LMO3 MEIS3 MYCT1 ROBO2 LRRN1 TMEM200B APLF PSAT1 EPHA4 ASS1 SCT CNN1 BEX2 CELF4 FOXC1 PIF1 HHIPL2 FST CRABP2 CLDN6 MARCKSL1 EPB41L4A SLC2A3 TRIM59 AMHR2 BBC3 H1-0 DNAH2 ID4 NLRP12 PTGR1 HECW2 SERPINE2 UCHL1 TRH EGLN3 FGF10 PCDH8 NFATC1 TGIF1 MGST1 VASN PMEPA1 GYPE TENM4 CDC20 PLLP PRRT2 EIF4A2 CXCR4 TAL2 SYT6 FSTL1 PSMB6 VGF SDC4 ACP3 FOXH1 PLPP2 NKD1 MCM3 ASF1B SLC27A3 TUBA4A SMIM10L2A APLN ZNF439 HAS2 C1GALT1 GPC2 PODXL WNT5A PROM1 NEFL AFAP1L1 MIXL1 DLC1 C1QTNF4 CDH8 MAP4K1 ALPK2 AIF1L RHOH ANKRD65 ESRP1 SIX3 NCAPG HAPLN3 SCG3 DBN1 BEX1 ESAM FAM184A ORC6 DLL1 PLVAP CASP3 NOTUM DUSP5 ITGA5 DOK6 CLIP3 JADE1 SAMD3 VIPR2 FKBP4 ADAMTS18 SACK1D LRRN4 BEX3 TDRP TBX6 NMRK2 PGRMC1 FGFBP3 LSR PDE1C COL26A1 SOX9 NRG2 OCIAD2 TUBG1 TEAD2 LTBP1 UTF1 SHD HOXB6 TFPI ZNF296 TECRL DEPDC1B LYPD6B NID2 FAM89A PLK1 GNG11 SINHCAF STC1 ECEL1 GRHL2 PCDHB5 NTRK3 NPR1 PKP3 EVX1 RUVBL1 FEZ1 L1TD1 LHX5 GABBR2 NCOR2 DIAPH3 MDFI PIM2 TMEM98 ADGRL4 HACD1 DPPA4 RASIP1 MAL2 ARHGAP11A CCR10 MCF2L2 RADIL NECTIN2 ERBB4 SOX3 CXXC5 P3H4 COL9A2 SCX GADD45G UNC5B SCG5 TSPAN7 POLR2C TLE1 BUB1B ARAP3 TCEAL5 CBLN2 BCL6B PDK1 ALDH1A3 ADAMTSL2 CDCA7 APCDD1L TLE2 KIF20A RAB15 GYPA SEMA6D CBR1 HMX2 GPR176 PDGFA PRKCH PCDHB15 DYNC1I1 IGDCC3 MYBL2 TRIB2 BMP2 DNAJC15 KNSTRN TMPRSS11E EFHD1 OTX2 MOK KIFC1 USP44 GPAT2 CHAF1A LAMC3 ENO3 SOX7 SETBP1 AKR1C3 PENK TMEM54 CCDC141 IL6 DACT1 PRMT1 UNC5D ATP8B3 CDCA5 RASL11B PLBD1 LEF1 NHLH2 STMN1 GMPR C2CD4C PHC1 DACT3 PGM1 RCN3 TFDP2 SLC35F2 AKAP12 DNAH11 MAPK10 ALDOC SCN3B PIP5K1B PERP SOST FXYD7 HEY1 MSX2 HOMER2 AURKB HES6 EPCAM MAD2L1 ANKRD36B CFLAR SLC44A1 TYMS SCGB3A2 CA2 LIN28A CRYGD SHISA2 RNF24 PBK CYB5A SLC16A1 H1-10 TERF1 RBPMS PMEL SP5 CCNB1IP1 VSNL1 COCH CDCA4 HID1 QPCT DLL3 PSRC1 OLFM2 SYTL1 ADAMTS8 CACNG8 HOXB3 CCBE1 RNASEH2A NES HEY2 ANKRD37 KCP SPINT1 TNNT1 FAM110D EFNA1 LGR5 CDH3 NPW KNOP1 MRAP2 GPX3 RBP1 MMP11 RSPO3 NAP1L3 C20orf203 KRTCAP3 CTSF IFITM1 STK17A IRS1 RGS5 SYT1 RNF26 ARHGAP28 TM4SF18 SLC35A3 MYL7 TMOD1 PPP1CC FSHR CENPA GPX7 F2RL1 ALDH2 USP18 KCNN2 CCK CKM FDFT1 EPHB6 TIAM1 AFP FOXB1 COL4A6 NTF3 GPC6 AMIGO2 PRAC2 CENPU LZTS1 BAG3 RPL39L SOX21 CDX1 NANOG STAC CKAP4 FEN1 TCIM MESP1 RALA CLDN3 HOXB8 IGSF3 NEFM CHST1 SBSPON GNA14 PTPRD BGN ARL2 MCM7 SPIN4 LEFTY1 MLLT3 NLGN4X HDAC2 TUBB4B ACAT2 TMEM88 GMNN PLS3 DYNLT2 ARHGEF10 RMI2 MID1 SOX17 FAM110B GUCA1A CDH5 NDC80 NUSAP1 FDXR TRMT44 RGS16 DLGAP5 TBXT ZIC2 TRIM24 TCEAL7 MZT1 DPYSL3 HLA-A KRT19 RBMX WWTR1 JUP PTPRS CYYR1 BUB1 CPXM1 C7 FEV ZIC3 ACTC1 PTN RANBP1 TENT5B CRB2 EDNRB SLC6A16 TNNI1 CRPPA F2RL2 MSI1 CAP2 TSC22D1 CA3 MFGE8 TET1 FHL3 GSC LMNB1 ZNF581 PTH1R CLDN7 CALCRL GPR160 ENO2 HMGA2 GJA4 TRAF4 GINS2 LIFR SPC25 IGFBP6 BSG TRMT9B KIT SHISAL2B RAC3 PAQR8 NR0B1 TRIM71 GATA4 TMEM35A PEG10 GAD2 TMEM150C HOXB5 TUBB2B NDST4 PTTG1 KLF1 TTN CCDC81 DIO3 PRKD1 KANK1 NPY1R SHOX2 MRPL42 CRYM TMEM185A PYCR1 CTTN BMPER NMU GRIP2 LDOC1 HMGA1 IRX3 ENAH CNN3 CNMD INA IL11 EFNB3 TSTD1 FKBP1B FERMT2 DCLK3 BMP5 DMKN FGF19 TRIM2 FKBP10 FAM124B DSEL DGKB GATA3 RIPOR2 MAD2L2 HMGB3 WDR54 WFDC2 AURKA TUSC3 MUC3A DCBLD1 GPRC5B SPRY1 TUSC1 ODAD3 PCDH17 CDH2 ARHGAP29 HS3ST3A1 FAM43A CGNL1 DKKL1 CALB1 MADCAM1 SOCS3 LIX1 TNFRSF11B CIMAP3 KAT7 NR4A1 ID1 FAM171A2 SEMA6A TOX ETV4 FBN2 TMTC2 SLITRK5 KRT18 NASP SERPING1 FGF17 C1orf21 SMIM24 CYP2S1 PGAM1 TPD52 MPPED2 ELF3 MCM5 ALPL PBX1 MACROH2A2 CTSV C11orf96 LHX1 GATA2 KCNG1 CDKN3 GARIN5A MSX1 SGO1 KEL HAPLN1 EFNA3 BIK CYP11A1 BCL11B SOX11 KCNMB4 CLDN10 LHX8 MARVELD3 ARMCX2 ALX1 PYDC1 TNFSF14 ESPN CYGB ARL4D CCT8 KRT7 SOCS2 GALNT17 CYB5D1 NEO1 POU5F1B MTA3 CYFIP2 CNTNAP2 RASSF10 LRAT HSPA2 MAP1B GLIPR2 KRT8 FAM162B ZSCAN1 PTPN13 CER1 CENPV CRACR2B HJURP TNNI3 PPP1R1B CRIPTO HOPX TJP1 COL9A3 DNAJA1 PPP1R17 GATA6 ZNF611 SP6 KLHL3 SFRP2 PHGDH GRB7 WNT11 MLLT11 FREM2 RASL12 STAP2 GPC4 AP1S2 TMSB15A TIE1 KLF8 NECAB1 PRELP GBP4 EXOC3L1 MATN3 SMTNL1 RORA SVIL ARHGEF39 C8orf34 SSTR2 PSIP1 PLPPR5 SOCS1 ZAP70 HILPDA TMEM64 CLDN11 PLP1 SPINK4 NDRG2 MYLIP VWA1 GRAP2 NODAL DEPDC1 VAMP5 RGS3 ERBB3 ILF2 SLC39A2 DLG2 PALM YWHAQ ESRRG TRIML2 CCKBR MESP2 PLK2 FOLR1 NKX2-5 SLC25A4 RFC4 CENPH RNF152 NEK2 RFTN2 HTRA1 NFE2L3 CCDC3 NLRP2 PCDHB2 GABRB3 N4BP2L1 DOK5 FGF11 CCNB2 CD200 EBP ITM2C HSPD1 RESF1 WFIKKN1 CD34 VASH2 EPS8L2 AGL GCSH IDO1 RCN1 CST1 SNRPN TMEM125 UNC5C RCN2 PGF ST8SIA1 CTHRC1 PPFIBP1 GPM6B JCAD APELA FGF12 CYP27A1 OPCML IRX4 HRC PDGFRA DSCAM LMTK3 NAV2 RND2 PDLIM1 PDLIM3 COL13A1 KLHL4 CRABP1 FRAT2 TTK STRA6 TMEM74B SGO2 PRTG C10orf95 H1-3 HOXB2 SLC22A17 ISYNA1 HS3ST3B1 COX7A1 SERINC5 CHRNE PRKAR2B SLCO2A1 CENPK COA1 MGAT4C SALL4 UGT2B11 NAE1
Column: EMS151900-supplement-Extended_Data_Figure_5_Source_Data.xlsx-MLC_D4_DEG-Logfold_change_threshold_1_0_1

Genes (805): HJURP NRN1 TMOD1 CD40 OCIAD2 EVI2A CCDC3 RIPOR2 SLC35A3 TNFSF14 ERBB3 PRCP PTPRZ1 MAP7 CYP11A1 PPP1R1B L1TD1 AFAP1L1 SHOX2 RASL12 SOX2 KDM5B RPRM CECR2 MPPED2 ALPK3 LGI2 ZNF521 PROX1 CHRNE OLFML2B PIMREG PRSS8 VAV3 CLEC2B PLPP4 CACNG8 GSAP UTF1 CALB2 TUNAR FGFBP3 FEV SYT6 RARRES2 PTPN22 PAPSS1 RFPL2 DUSP4 TRPV4 PCSK9 JCAD VSNL1 ZNF792 LRAT VASH2 NHLH2 SGTB LRRC39 TNNI1 HS3ST3B1 TMEM64 VRK1 PBK CGNL1 PRMT1 CDCA7L KIF20A IRS1 GRIN2A ARHGEF39 HSPA1A CLDN10 HAS2 LDHD PTH2 BUB1B MFGE8 SRY CALB1 CHST9 KIF4A P3H2 SALL3 MAD2L2 HOPX RIT2 NECAB1 MSI1 CCDC141 MGST1 BUB3 C2CD4C DENND2D RASGRP3 FOXC1 COL4A6 ATP1B2 FREM2 EFNA3 ANGPT2 GPR176 RUVBL1 NUSAP1 WNT5A KANK3 TMEM92 PROM1 SMPDL3B CASP3 JADE1 IRX2 HMOX1 ARL6IP1 NPY1R PIM2 ARL2 CNMD TUBB2A FEZ1 VWA1 VMO1 COL23A1 PER3 ITM2A ENHO NMU TMEM74B DPPA4 ZAP70 ZIC2 FGF12 MYL4 CXADR FBXO5 FNDC4 LEF1 PGBD5 TAFA4 USP44 EMX1 ZNF439 DMKN ITGA9 APELA SEMA6A SALL4 UBE2C NR6A1 VGF RABGAP1L NKD1 HMGB3 CDCA2 NCEH1 SIX3 PAQR8 PLSCR2 ADTRP GDF3 OTX2 PLAAT3 THSD7A KCNK12 B3GNT7 SLC16A1 NCOR2 MOK PDGFRA ST8SIA1 COLEC11 ALDOC NKX2-5 MAFB CHST15 CENPH PCDH17 GATA5 SPIN4 SPINK6 SLC38A6 CHI3L1 ANPEP ADGRV1 OPHN1 UBE2T MPEG1 WDR54 CLEC4A LHX8 DNMT3B GRID2 RORA SLC39A4 ZSCAN1 BEX5 CRACR2B NEU3 ST6GAL1 ENO2 ZNF296 KLF8 KCP LMNB1 ZFP42 OSBPL3 SACK1D TJP3 SCN1B PLPP2 PIK3AP1 CCNB2 NRG2 CLDN7 ID1 FEZF1 ABCA1 PDE4B LRATD1 CCBE1 TPBG GYPA GPM6B AMN1 APOC1 RADIL CCDC81 MRPL42 BEX1 FEN1 ADA2 FAM20A IFI27 EPCAM RALYL GNA14 PPP1CC UGT2B11 NMRK2 IGFBP4 UBE2S TSPAN12 ATP8B3 BAALC MAL2 UNC5C GUCA1A MAP4K1 CYP2S1 GNG4 GPR143 EPHA4 SLC49A3 MARVELD3 GPX7 PSMB9 CD9 SCGB3A2 TTC39B CENPA SIGLEC15 COL9A2 SPINK4 HS3ST2 GBP4 ZNF649 WFDC2 PRTG TBX6 ST3GAL6 ZIC3 DEPDC1B FOXB1 LYPD6 ISL1 TP53I11 ITGAX GRIA4 TMEM125 TTK PTPN13 MAPK10 ADAMTSL2 SYNDIG1 LAPTM4B CMTM7 TNNI3 SAMD11 CDH1 SP6 TMEM150C BIRC5 MFSD2A ECEL1 DLL3 FGD5 CCND1 USP9X ACTC1 FGF13 ODAM ALDH2 GSC C1QTNF4 SLC6A6 PMAIP1 DGKI ICA1 LRRC61 MACROH2A2 EFHD1 PTGR1 EDNRB APLNR INA SLC45A4 FPR3 POU5F1B FZD7 CNTFR TRMT9B GPR160 TAP1 GPR37 ZSCAN10 KIF1A SOCS2 NTRK1 SOX3 GAD1 EPB41L2 STEAP1B PHLDA1 ALPL ATOH8 SGPP1 GIMAP2 PLBD1 NTN4 AGL SFRP2 KIF22 KCNG1 IGF1 B3GALNT1 GLIPR2 DTX1 PCED1B TMEM54 OTOA WNT3 ANOS1 S100A1 VIPR2 NANOG PIF1 KLF1 RNF212 TDRP NLGN4X FKBP4 CXCL12 DKK3 FCHO2 LZTS1 IRX3 ERBB4 RGS16 CKS2 HS3ST3A1 GYPE DUSP6 GYPB PILRA QPCT C1GALT1 PCDH11X CYYR1 COL26A1 HAND1 TUSC1 ACP5 TRIM71 ART5 IMPA2 SYNJ1 EPHA1 HAPLN1 NFE2L3 MIS18BP1 EOMES CRABP2 CKM SLCO2A1 SCX NAE1 TLR7 RAC3 KIF5C GRAP2 SYT1 TFPI KCNMB4 EPB41L3 HEY2 TNFRSF11B IGFBP2 KCNJ5 ATP6V0D2 GK FOLR1 HVCN1 ZIC1 AURKA MXI1 TM6SF1 SLC16A10 TM4SF18 TRIB2 GPR83 FSHR FXYD7 N4BP2L1 MCM3 TSPAN6 SIX6 KYNU SLC18B1 CTSK SOX21 SERPINE2 ENO3 DYSF WFIKKN1 GATA3 DDIT4L CCNB1IP1 IFITM1 ACOX3 LRRN1 BNIP3 CLDN6 KIFC1 SLC2A3 GATA4 SCG5 FGF19 AURKB KMO KIF20B TET1 CFLAR POU5F1 CYP26A1 MUC3A LDB2 MAD2L1 PRAC2 ETV2 TRIM24 ASRGL1 ADAM19 BMPER TMEM185A IPMK FGF17 NIPSNAP1 GRIP2 HES6 SLC36A4 DACT1 RESF1 MSR1 TTN SEMA4A DPEP2 MYCT1 ORC6 MYO6 CTHRC1 PLXNC1 IRX4 C5AR1 PGF SC5D RBPMS2 CDCA4 PMEPA1 PAX2 ITGA5 AMPD3 TLR8 RHOBTB3 SLFN5 CDCA7 HECW2 BCL6B ARHGEF10L CYB5A TBXT FOXH1 PMEL GAD2 CXXC5 MIXL1 DYNC1I1 KAT7 CD28 FRMD8 DUSP5 NUF2 CYP27A1 ADAMTS8 OPCML JAKMIP1 HRC TCEAL5 ANKRD37 C1QTNF12 TENT5B LRRTM4 SCT RGS5 SOX7 MMP11 FKBP1B ZNF552 MRAP2 VRTN C2 LHX1 FBLN2 SCG3 NCAM1 ADRA2C PLVAP RASL10A RSPO4 KRTCAP3 CTSV MID1IP1 RBPMS TTYH1 NEFM CIMAP3 NTM SPC25 ADM CHCHD6 TBX3 KEL CTH CRMP1 ACE DBNDD1 EPHB6 TUBG1 HEY1 GPR137B FAM110D SHD ESPN COXFA4L3 NDC80 PLAU AASS EVX1 TSTD1 CDC6 GABRB3 CFAP95 RAB25 FBP1 SMAD6 ATP8A1 CCL8 FAM89A CD163L1 RRAS2 IGDCC3 PHC1 ARL4C FZD5 MIS18A DOCK4 TMPRSS11E CD1D CRIPTO APOBEC3G MCF2L2 LEFTY2 NR1H3 RGS13 ECM1 CTSF RND2 RAB3B PCDHB5 ESRP1 POLR3G TSPAN7 TMEM26 CA14 FAM184A SLC37A2 AK4 CYP4V2 HOXB5 GPNMB TEAD2 GADD45G TRDN ACP3 LRIG3 AP1M2 HRK CCNA2 RCN2 SSTR2 RCSD1 MMP15 BUB1 GNAL KRT19 IDO1 ID3 TMEM200B CCKBR FMOD KLHL4 TERF1 SP5 PTTG1 STRA6 PLSCR1 VAMP5 CENPV NR0B1 SNPH PSRC1 PLPPR5 ETV4 CA2 UNG NEK2 SOD3 DOK6 SHISAL2B SERHL2 OLFM2 TRMT44 DLL1 MSX2 FCGR1A ERVH48-1 GPC2 RASSF10 ZNF883 SMIM10L2A MESP2 SOX11 SLC7A8 HAPLN3 TFAP2C CCDC34 STC1 ESRRG LGR4 TCIM ADAMDEC1 UNC5B USP18 MTA3 TRH ACTN3 KITLG CRHBP KNSTRN GARIN5A SAMD3 EPHA2 COL13A1 EDIL3 ABLIM3 PLP1 SRGAP1 RNASEH2A DSCAM RALA DNAH2 DNAJB6 RGN RCAN2 NEFL ZNF611 PPP1R14A TGIF1 FABP5 MZT1 RMI2 FGF8 LIN28A PLPP1 RUBCNL SCARF1 DOK4 PCDHB15 CPXM1 ISM1 BMP2 CD24 FRAT2 PRRX2 RFC4 CKB APOE MSX1 CLDN3 DGKB HMX2 AMHR2 AIF1L APLF APOBEC3D GPX3 SOX15 TUBB2B CDC20 OAS1 FGFR1 TMSB15A COLEC12 TDP2 WDR86 GAL3ST4 GPRIN3 KNOP1 JARID2 HPGDS GALNT17 CHAF1A MADCAM1 SERPINI1 HS3ST1 NOTUM ANGEL1 ELAPOR2 LGMN POLR2C RASIP1 NES PLK1 SPRY1 DPYSL3 CHST13 NRIP3 PRRT2 LGR5 BMP4 ZSCAN18 RBP1 NTS LSR TPST2 TMEM86A SLC30A3 CFC1 GAL CCL13 AP1S2 CDCA3 GRB7 FABP7 TIAM1 SNAI1 SINHCAF HSPA2 CCNB1 SOX17 NODAL CLTRN CNTNAP2 DLGAP5 HLA-A RASL11B VWA5A KLHL6 SALL2 CAP2 NNAT TECRL PYDC1 HMGA1 SPSB4 STK17A MESP1 LHFPL2 CBR1 RCN3 TRIML2 LY96 BIK SLAMF8 PDK1 SFRP1
Column: EMS151900-supplement-Extended_Data_Figure_5_Source_Data.xlsx-MLC_D31_DEG-Logfold_change_threshold_1_0

Genes (700): SMPDL3A CLMN APOL4 NR2F2 ADGRA2 PLP2 ANXA3 TEK GREB1L SYNPO ADGRG5 TAGLN CRYGC ATP10A PLPPR2 GABRP ADAMTS9 GTF2IRD2B GPR87 YPEL2 IL18R1 ADAMTS1 COL8A1 MT1E PTK2B AQP1 LPAR1 XYLT1 CDON GPCPD1 ARL4A AXL PITX2 CSTA PXK CAVIN2 ZNF395 NNMT ZFHX4 GATA1 FJX1 OSBP2 WNT2B CDC42EP5 MT2A CSDC2 GLT8D2 CDKN2D SERPINF1 MAP9 BNC1 MXRA5 INMT CCL4L2 LRRN3 DKK2 KLF2 PLAC8 TTR TUFT1 CCDC183 SH3GL3 S100A8 NFIX C19orf33 MSRB3 GPC3 DLK1 ALDH1L2 HS6ST2 ASNS COL12A1 CCN4 ITGB7 HBZ LRRN2 NFIB ADAMTS5 S100P PDK4 DDR2 DMD SRPX NPY CCDC80 ASPN RAB12 FLRT3 LAMA5 PRG2 FLRT2 LSAMP MCEMP1 FBN1 FIBIN LAT FGD2 PAMR1 DNAJC22 CYP51A1 GFRA2 LILRA2 RBP7 TMEM119 ADAMTS15 INHBA MME ADARB1 SAMD5 PEAR1 ITGB8 PAPPA CADM3 LILRA5 COMMD3 BDKRB2 SPTBN2 STING1 ANGPT1 SERTAD4 IGFBP5 TINAGL1 OLR1 MAFF GALNT10 OPTN DTX4 PALLD SLPI LYVE1 LIMS2 TGFBR3 DPP4 GTF2IRD2 PDZRN3 SPRR2F GHR RNASE2 TGFB2 HSBP1L1 CLSTN2 HSPB7 BMP1 MORC4 STMN2 RUNX2 LRATD2 FKBP5 VLDLR PLEKHG3 TGFB1I1 MEIS1 PDPN CBX6 HIF3A PTGES MATN2 SYNPO2 CREB3L1 P4HA2 NXPH4 CD7 TNNT3 MS4A3 BCO2 PER1 LAYN FRY FAM229B NCR3LG1 FILIP1L ACTG2 MPO VSIR COL5A1 GDF6 PDE4D GABARAP HEG1 ADORA2B CRISPLD2 CNTN6 ARSJ CAV2 HGF ANKS1B VCAN ZBTB16 GABRA2 CNTN4 ARID5B SPN PGM5 EPS8 FRZB OSR1 DCN PRKCB NEBL IFIT1 BDNF TCEAL3 BBOF1 GALNT13 RAMP1 PCOLCE LRG1 ITGA1 ASGR2 DPEP1 CCN1 C12orf75 CHAC1 LSP1 HOXB7 ODAPH DDAH1 COPZ2 PRICKLE1 NDRG1 COL4A2 ASPHD1 GAP43 CLMB CCL3L3 LRRC75A CNTN5 KCNE4 OSMR CAV1 SLC22A3 HBD GSTM3 IGF2 NLRP1 LYST RAI14 ACAP1 LMOD1 HBE1 PTGER2 IL18 DOCK5 BICC1 COL14A1 EPHA3 TSC22D3 MFAP5 LAMB1 AP1S3 CCN2 COL11A1 ODC1 COL3A1 KCNMA1 C19orf38 TMEM47 EFNA5 KIAA1217 LXN SCRG1 ZNF804A PLAGL1 HOXA10 TEX2 ITLN1 SLC40A1 CLC IL1RAP WNT2 DHRS9 COL8A2 GPX8 TRIB3 DAAM2 FAM241A GXYLT2 BATF3 CD248 CYP2W1 NELL1 SPMIP8 COL1A1 HBG2 MEST AHNAK ADGRE5 KCTD16 MAB21L2 GUCY1B1 COL16A1 PRSS35 APOA2 ACOT2 GP9 PLEK2 CDKN2A NSG1 TNNC1 SEMA3B EGFL6 CAMK2N1 COL1A2 ARHGAP6 GPRC5A IL3RA ATP7B FCN1 SORBS2 AGR2 LUM APOA1 IGFBP7 KLF9 ANKRD36C FLNB NUCB2 RAB11FIP1 TESPA1 GJA5 CAVIN1 ACKR3 ITGA11 CCL4 PDGFRL KCNE1 SMOC2 ZNF185 ZHX1 MARCHF3 RASGRP2 CBX4 HBA2 LY6H C1orf162 EGR1 TIMP3 HIVEP3 ANXA8L1 ALOX15 PCP4 ACSM3 COL2A1 MAN1A1 PRG3 TNFAIP3 MMP16 IL11RA MAPRE3 CSRNP1 GUCY1A1 PLA2G2A C1orf53 PRSS12 MLC1 PTGIR MBNL2 PARM1 HOXC9 IL21R CXCL14 NOX4 ANKRD55 PRTN3 FMO1 AARD NIBAN1 RFLNB FOS TNS1 BDKRB1 CRYAB ZBTB20 OLFML2A CISH NAALAD2 COBLL1 H6PD SELENOM FOSL2 RNASE4 RIN2 SPSB1 JAML VGLL3 CCDC184 ATP2A3 EIF5AL1 HSPB6 MFNG MAP1A IDNK TSPAN32 WFDC3 SLC4A8 RETREG1 ZNF575 C1R FZD6 CCL3 CUX1 CNKSR3 TTC3 PRLR CHGB FYB2 SLC18A3 LYZ TMT1A CLEC1B FILIP1 POLD4 SOX5 RHPN2 SMIM3 MGARP ITGA3 P2RX1 TENT5A DENND6B EXT1 CFP NFKBIZ GPR35 AEBP1 PIGH PLXNA4 LRRC38 PDZRN4 CD1C ABCA5 ERP27 IL1R1 CAPN6 TPD52L1 CD82 JDP2 HOXC6 IL6ST EFEMP1 P2RX6 SUSD3 CARNS1 GGT5 EPCIP NKG7 ANXA8 CDC42EP2 GNB3 UPK3B LMCD1 VSTM4 LGALS3BP PLAT AOPEP CHSY3 CSF2RA TSPO PHKG1 HBA1 ENDOD1 LRRC1 FOSB HAAO TWIST1 TCAF1 RNF150 SLC2A1 GAS1 GFI1B ADGRG1 TBC1D10C NPDC1 CX3CR1 CD52 CMTM5 TTLL7 PCSK1N NPNT SH3D19 SEMA5A PPBP SPON2 KLF10 FSTL3 SMIM1 USP2 HBG1 BCHE CEBPD MFAP4 SLC22A5 PLAC9 PRMT2IP PLN MGP DUSP1 EPAS1 LRP2 SLIT3 CAMTA2 CHRM2 IL1RN SLC7A7 MOCOS KIF26B AKAP5 EDNRA LTB IL1B CALHM6 ZEB1 STON1 CA8 NRGN HAND2 CRIM1 TM4SF1 THRB PARVA PLD4 IRS2 TSPAN15 ACTA2 PRCD CDKN2B COXFA4L2 PRR15 PITX1 FBXL2 PCDHB10 CSF3R AMOT PYROXD2 TOP6BL TYRP1 NOG FHL1 CFD GBP1 COL15A1 TRIM56 F3 VTN CST7 ENOX1 FKBP11 CYTL1 RIMS2 GAPT NEXN ANGPTL1 CDH7 AZU1 CD37 S100Z TMEM178A PKDCC PTPN7 EGFR IGDCC4 C1orf198 POSTN PCSK6 PDCD4 HOXC8 SFTPD TAFA2 EGR3 TMEM14A TENM3 PLA2G5 SLC7A11 OGN PTGDS LMO7 LURAP1L ITIH5 PLPP3 COL21A1 THBS3 ANKFN1 MN1 FFAR2 C1S EDN1 HEYL ADAM12 PRPH COL4A1 HSD17B2 TNNT2 F2RL3 VEGFA SERPINE1 PLEKHH2 IGFBP3 ADAM33 RUNX1 CDC42BPA AKR1B10 DSC3 RBP4 RETN ABHD14B LAMC1 OGFRL1 ABO COL6A3 MAML2 SIGLEC5 CLIC3 EDN3 STXBP6 MYO1G TMEM151A RSPO1 HBEGF LTBP3 ADAMTS2 TLCD5 CCND3 APOC3 CLEC10A BACH2 SULT1E1 TGM2 ANTXR1 TMEM45A NFIC BNC2 PKP2 RBMS3 URAD EFNB2 SLC7A4 SYNM SULF1 GDF7 RSPO2 LOXL1 SOX6 PDE1B PRSS57 MATCAP2 FBLN5 INHA WFDC1 THBS1 SELP MCTP2 SLIT2 SMCO3 MYRF ADCY6 GLIS3 SEMA3C SPRR2E NFE2 MINDY4 SLC5A12 ARHGAP23 KIRREL1 ARHGEF3 TMEM200A GRK5 EPX TGFB3 AKAP19 SYT10 MASP1 SLC7A5 AQP10 ADAMTSL5 CES4A CLMP TMEM255A EHD2 INPP5A PTPRT ANXA1 THBD BIRC3 GCSAML C11orf21 ARSI ELF4 CFAP90 FBXL8 SCG2 RAB27B TBC1D8B LOX TLCD2 C3orf52 CDC42EP3 SCUBE3 CCDC57 HPCAL4 SPANXB1
Column: EMS151900-supplement-Extended_Data_Figure_5_Source_Data.xlsx-MLC_D31_DEG-Logfold_change_threshold_1_0_1

Genes (1557): HBZ TNFRSF11B MGAT3 HAAO CAPN2 SHISA2 TEAD2 NKD1 PTH2 NMU PLAC8 BAG3 HGF PHC1 DEPDC1B SYNPO2 S100A16 MYO10 WWTR1 UNG GPC6 PGM3 CKB BBC3 CDH1 RALYL CD200 NASP CTTN SEMA6A MAD2L2 SERPING1 GNAI1 SDC4 TPBG PLAC9 KIF20A PITX1 DMD MXRA5 LRRC1 ASAP2 F10 MSX2 SOCS2 CNTN4 PPBP MTA3 FBLN5 PMEL CHST2 PCP4 C1orf198 HOXB4 POU5F1 MCTP2 TGFB2 SLC22A17 TOX TNFSF14 FGFR1 GINS2 CNN1 HELLS MATN2 DLGAP5 TBX6 ALOX15 FAM43A DPPA4 COL5A2 WNT2 EPHA2 TMEM74B UBE2T PKIG RHOC SEMA3C HMGCS1 EPHA7 FAM229B TMEM185A ISYNA1 FKBP1B ARSL PRKD1 ESPN ZNF608 DGAT2 CYP2W1 MRPL42 NFE2L3 TLN2 CARMIL1 SCGB3A2 SMCO3 ECE1 OCIAD2 PCDHB5 FLNC CADM3 ACKR3 EDIL3 SLIT2 PTTG1 ZEB1 TET1 AOPEP EPS8L2 KEL FKBP9 SLC36A4 SPSB4 TMEM54 CRMP1 EFNA3 ADAM12 FAM110D AFP LIN7A SAMD14 JAKMIP1 CAV1 NECTIN2 NRG2 SAMD11 PRRX2 KRT7 PDK1 SYT10 SULT1C4 PLS3 GMNN RIT2 IDO1 AKAP12 CXCL14 DACT3 BMPER KCNN2 SEZ6L2 CDH2 LSR MCF2L2 CFC1 AURKB COL6A2 ROBO2 APELA CDH11 ISLR MGP HEY2 HOMER2 NTS SSTR2 PCDHB2 FREM2 LDHA DIAPH3 C3orf52 CRB2 ZNF770 MT1E AFAP1L2 FREM1 TENM4 GNB3 GSTP1 SMOC2 MGAT4C SYNPO DKK1 RAMP2 SMARCA1 HOXB6 EMX1 ANK3 MYH10 UTF1 BMP4 IMPDH2 SYNDIG1 CRISPLD1 MAPRE3 ANGPTL4 NUF2 GLT8D2 GPRC5C CPE CENPU ERBB3 ADAMTS6 MORF4L2 TMEM92 FHL2 LGR4 CDCA4 TTK WFIKKN1 ANKRD1 GUCY1B1 TAGLN RAB37 LMO3 PTCH1 ENPP1 MYRF PMAIP1 JADE1 CLDN6 CD248 CRISPLD2 AURKA LRRC75A TECRL ALDH2 GNA14 JCAD PLPPR2 ETV2 FBLN2 SH3D19 GDF3 CHST1 ADAM19 LMTK3 UBE2E3 NR2F2 COL21A1 PLA2G2C EPOR ITGA1 IGF2 SLCO2A1 AMOT NR4A1 HOXB2 DPYSL3 SOX2 S100A13 LRATD1 SORL1 PRKAR2B MUC3A MID1IP1 SP6 ACTA2 NLRP1 GULP1 HAND2 PNMT GYPB CHRNE CDC6 RABAC1 CCDC184 CALB2 CCDC183 NTN4 MLLT3 EFHD1 SOX11 FMOD PLPP2 CRABP1 RGS13 EDNRA FAM184A INSR POLR3G IGSF3 SH3BGRL2 IGFBP2 CHST9 DLC1 NELL1 MARVELD3 EPHB6 PTN STMN2 ITM2C SYTL1 BDKRB1 GAD1 NKX2-5 ODAM UACA CMTM5 SLC7A4 GEM ARL2 H1-10 ADAMTS9 NME4 DLK1 TNFRSF19 PLK2 BCHE ZNF439 HBA1 ORC6 TPM2 PAM GPX8 HOXC8 SP5 RAB15 RGS16 HMGA2 ICA1 ESRP1 MFGE8 SFRP1 NEBL SH3GL3 RAI14 P3H2 EMB YIPF5 ALPK2 CAP2 CRYM MFAP4 PBK SLC30A3 ARMCX2 TCF21 HRC EFEMP1 GDF6 FAM184B PGRMC1 CRYGD CDCA7 CENPF PYDC1 GXYLT2 TMTC2 TNNI3 RAB3D NNAT PLPP4 CRIP2 CDC42EP2 PDLIM7 PDGFA VASH2 VLDLR LIX1 HBE1 CAVIN3 GATA6 FNDC4 COL1A1 PLEKHH2 MESP2 TMEM263 CCDC80 ACP3 FOXB1 CELF4 PENK SMAD6 SALL2 LRRC61 DOK4 SEMA5A FAM114A1 TMEM14A TRIM24 TRIML2 GRIA4 CENPK TAC3 RGN C6orf141 SELENOW VTN LTBP1 NHSL1 MAP4K1 CYP26A1 CENPH FOXH1 MEIS1 PLPP3 MME VASN RGS3 CALB1 ANKRD36B RCAN2 SPDL1 EGFLAM FBXO5 PIF1 PCDHA12 ID4 RNF212 MSMO1 CYB5D1 ZNF581 ID3 ZNF462 UBE2S PLN EPB41L4A SC5D ACAP1 PALLD PKDCC NCCRP1 PDGFRB CKAP2L PDGFD GYPE PCDHB15 MESP1 ARHGAP28 COL18A1 HNRNPA1 CCT8 HAPLN3 TGFBR3 RUNX1T1 PAMR1 HOXB5 MARCKSL1 PDGFRA SPINT1 LRRC27 GRIN2A CENPE MATN3 KANK3 CCKBR CRYAB PARVA TMEM64 PIMREG PPP1R1B DBN1 ARHGAP23 NTM YWHAQ FGF10 FILIP1 IGFBP6 SEMA3E SERPINB9 THSD7A ADAMTS18 FOXF1 ILF2 PAX2 SMYD3 GATA2 CITED2 PLA2G2A AGL IL11RA KRT8 MAGED2 SELENOM ARHGEF10 CA8 NEDD9 BEX1 TNNI1 LHFPL6 DKK2 BNIP3 SBSPON FSTL3 TUBG1 BASP1 CRABP2 YIF1A CXCL12 ASPHD1 DLG2 TRMT9B LZTS1 DES KRT18 UNC5D MIXL1 SLC39A2 TCAF1 NFIB MRC2 LIPG CD320 MAGED1 CDCA5 IGFBP5 C1QTNF4 MYO6 CNKSR3 COPZ2 GNAL NR0B1 MMP2 IRX3 ADAMTS10 B3GALNT1 DDR2 CAMK2N1 KLK6 AGRN ZFHX4 PBX1 FGF8 ENDOD1 TYRP1 SSR2 WNT3 DKKL1 ZSCAN18 DLL3 IRX4 ACTG2 MAGEH1 USP18 COCH GCSH CDC42EP5 C1QTNF12 C12orf57 GAP43 PLPPR5 MORC4 ZSCAN10 GPC4 SLC38A1 TMOD1 HOXA10 TJP3 UNC5C HMCN1 MYB ASS1 EFNB2 SVIL NUSAP1 RORA CDH8 SPRR2F SFTPD COL4A5 GAL EVX1 EMP2 CDCA2 APLP1 TUBB2A HAND1 ADGRG6 SNAI2 PDZRN3 GPRC5B PEG10 XYLT2 SAPCD2 SPMIP8 QPCT MARCHF3 HOXB9 NPY1R CSRP2 HES1 NODAL ERRFI1 UGT2B11 ANGPT2 ADGRV1 MCM3 EBPL BOD1 HOXB8 PTGES HMGB3 ZNF296 LRP2 GRAP2 COL26A1 NAE1 KCNH2 PRLR SERPINH1 WDR54 HS3ST3B1 SMC4 NOTCH4 UTY CADM1 IGFBP3 MID1 KLF1 TRIB2 PLEKHG3 TSC22D3 TNFRSF12A PRMT1 LYSMD1 TBX3 MMP11 BCO2 FKBP11 ZFP42 RNASEH2A MAP1B SMIM1 PEAR1 COL16A1 TRAF4 PTPRS ADAMTS1 SPC25 PCDH10 KIF22 CA14 P3H1 COL5A1 MGST1 CDKN1C CHAF1A MEST CIMAP3 TMEM150C PLAAT3 PCDH11X DUSP2 CCDC34 MAP1A CCNB1IP1 TPM1 LYPD6 PDLIM3 CD1D NOX4 MYOCD SPTBN2 PCDH7 GABRB3 CLDN10 SGO1 MDK DCHS1 CLTRN COL6A1 FRMD6 PTGIS NR6A1 HS6ST2 RBPMS NFE2 TJP2 ICAM4 PIM2 ISM1 ETV4 AP1M2 FKBP4 VCL SLC39A4 PRCD S1PR3 PDLIM1 FRZB MYBL2 TMEM125 CADM4 DDAH1 RBMS3 FLRT3 IMPA2 CXADR ECEL1 EFNB1 DYNLT2 F2RL1 ZNF185 CHPF SPINK4 KRTCAP3 CCN2 SOCS3 LAPTM4B EPHA1 KCNG1 HILPDA GAS1 IER2 MPPED2 COL8A2 HOXB7 CDC42EP3 TOP6BL H1-5 NEFL RBPMS2 MRAP2 CCND2 FOXC1 RMI2 ADGRA2 TRIM71 NUCB2 ATRNL1 SMPDL3B BAALC HES6 VGF AASS CDCA8 GCNT2 HES4 SLC35F2 PLVAP SHD MYL9 TPD52L1 PRAC2 FEN1 PCDH18 LMNB1 ITM2A FHL1 CBR1 PCSK1N FGF13 OAF GUCY1A1 FGFR2 KCTD16 HSPA2 PSAT1 GRB7 TFAP2A HMGB2 TUBA4A TEK TENT5B LRRN2 CLSTN3 GLIPR2 ENHO PRRT2 SETBP1 TRIM2 TLCD4 C1GALT1 LDOC1 FHL3 SLC2A1 AMIGO2 H2BC5 OLFM2 TSPAN18 NEFM NIPSNAP1 PKP2 RCN1 EHD3 RARRES2 SRPX REC8 SYNGR1 ANXA8L1 CXCR4 PTPN13 ANXA8 HECW2 GSTA4 LDB2 NCAPG TSC22D1 ADAMTS8 MN1 BCL11B ITGA3 TNNC1 RASIP1 MYL7 COA1 LHX8 L1TD1 MMP16 BCL11A FAM171A1 CCNA2 MZT1 KALRN FLRT2 BUB1 HBG2 OGN KNOP1 STAP2 IGSF10 SNCAIP RASL12 TBXT PCSK9 CDON PORCN COLEC11 C2CD4C KLHL4 EFEMP2 PTPN14 ATP8B3 SAMD3 FGF19 LRRN1 STON1 LOXL2 P3H4 HDAC2 CDX2 SAR1A LYPD6B TNNT1 C12orf75 WNT5B LAMA5 PLPP1 BMP5 THY1 DMKN USP44 ZBTB16 MACROH2A2 NECAB1 TSPAN12 ZNF521 NEO1 TRDN PPP1R14A ARAP3 ZIC2 TLE2 WDR86 FYB2 CLMP MAPK10 RSPO4 MMP23B EDN1 PCDHB10 GPM6B ARHGAP24 PLAT DKK3 SPAG4 ZNF611 PRDX6 PRELP COL1A2 CEP126 SEMA3A TGIF1 RFPL2 CKS1B PROM1 VAMP5 PRSS35 NDN RAB25 GATA3 PRR15 GPX3 IFITM1 FGF11 ATP7B C1QTNF6 VIPR2 SPON1 STEAP1B LAMB1 SPEF2 SYT1 KIAA1217 NMRK2 TRH CDKN2D EHD2 FBXO2 LRAT STRA6 F3 PDPN CALD1 SPSB1 DGKB PLBD1 KIF5C PARM1 DCN PLSCR2 NEK2 NPNT CDKN3 FGFBP3 SLC16A1 EOMES MAST4 EBP KLF5 LY6E SERHL2 ARSJ PRRX1 EGLN3 UNC5B FABP7 FBN2 SYT6 GATA4 RPRM LOX TAFA4 ARSI ASNS PLP1 TM7SF2 ID1 SALL3 P4HA2 PFKFB4 SALL4 BEX3 PLLP CRACR2B HPGD PSIP1 SCG5 PGM5 SNAI1 MSI1 HS3ST3A1 FXYD7 NPY TMEM141 HSBP1L1 MCM10 ASPM COL4A6 CACNB3 NHERF1 RASSF10 COL4A2 ALDOC WFDC2 AARD DHCR7 SCG2 RGS5 DUSP5 TFPI ELF3 BCAM COL3A1 ELAPOR2 SOX17 SPIN4 TSPAN6 TDRP PSMB5 TSTD1 NDC80 NAP1L3 UBE2C CYB5A GJA1 CFAP95 BDNF TMEM98 DSC3 TMEM45A PKIB CLU RRAS2 SCUBE3 PTH1R AFMID BOC TJP1 MFAP2 TSPAN7 TMSB15A SKIDA1 POSTN KIF2C PTGDS CD24 COL2A1 DSEL SORBS2 PYCR1 TCEAL9 PXDN SPON2 VRK1 HMGA1 MED12L APOBEC3G PDE5A CBLN2 F2R NEXN CYGB RBP1 CAVIN1 TLE1 STXBP6 MTMR11 GRIP2 TUSC1 TRIM59 LEF1 GNG11 FZD6 HOPX PPA1 FGF17 DBNDD1 RAC3 FOSB DIO3 FDPS DSP ZNF649 MXRA8 TLCD5 ZIC1 FRAS1 LIMS2 EGR1 MSRB3 ADD3 TMEM88 VWA1 EIF3L ARF4 ST3GAL4 SOD3 PITX2 SLIT3 DDIT4 MMP15 RNF26 CTH CA3 GPC2 PPL DNAH2 SLC2A3 FEV BEX5 DOK5 MYCT1 ADAMTS2 AIF1L KDM5B BCL6B FN1 PRDM6 F2RL2 RANBP1 BGN CDC42EP1 MEIS2 VEGFA PALM SERINC2 ARL4D NKAIN4 APLNR ST6GALNAC3 PTGR1 ACOX3 MYADM TPD52 KLF8 KNSTRN SEMA6D IGFBP7 FLNB KIF26B LY6H GALNT13 ITLN2 ADAMTSL2 AKAP5 SOX15 SLC18A3 PRICKLE1 LIFR TSPAN2 UCHL1 CDT1 GADD45A GSTM3 ESAM CREB3L1 SRY PGM1 TMEM151A PERP PRTG WNT5A NTF4 FBN1 HJURP NCAM1 ZNF883 GFPT2 NES HIF3A RNF24 ADGRG1 CCNB2 RNF152 RSPO2 GUCA1A ANGPTL2 GALNT17 FBXL2 FIBIN TTC39B MEIS3 EFNB3 HOXB3 RSPO3 ERG RASD1 DIPK1B CCBE1 HTRA1 SHISAL2B TUSC3 OTX2 IRS1 ACTN3 NTRK1 CCDC3 MLLT11 ESRRG CAPN6 DRC11 EDNRB AP1S3 NSG1 COBLL1 CLSTN2 NHERF2 DNAJC15 PFKP PPP2R2B IGDCC4 ALPK3 SPINT2 PRSS12 RIMS2 MAB21L2 PCOLCE BMP1 GADD45G MCM7 RASGRP2 H1-0 KDELR3 NFIA LRRN4 PIP5K1B TUNAR IGDCC3 SCG3 CTSV PLAGL1 SINHCAF LRRC4B PSD TERF1 CDC20 DCBLD1 PLK1 MAP7 ACAT2 WLS APOBEC3D RBMX KANK1 CAV2 AQP1 TNC LRRTM4 TENM3 GYPA RNF150 PGF PRR16 RNF207 GREB1L PHGDH FKBP10 FKBP3 GPC3 RIPOR2 ZNF385D SFRP2 ITGA2B BAMBI GRID2 ST6GALNAC5 PCDH17 BEX2 KDR SOX4 DSCAM TSHZ2 HSPB7 FOLR1 SMAD9 BACH2 PAICS DACT1 RAB33A LSAMP COL6A3 IRX2 CYP11A1 CTSF EPHB3 CLIP3 HPCAL4 SMTNL2 GNG4 KRT19 RAB3B CLDN7 MCOLN3 EGFL6 ZIC3 CNMD CA11 GSC LRRC32 NPW CXXC5 FEZ1 KIF20B VCAN EMILIN1 LRATD2 SPTBN1 MSH6 EXT1 FLT1 CCNG1 DEPP1 SERPINE2 TNS2 RASL11B SRC TUBB2B PHLDA1 ARHGEF39 HOXC6 PRSS23 CDCA7L MAP9 SESN3 COL13A1 ACTC1 APOA1 CYYR1 CERCAM SYNE2 SOX5 PRSS8 APLF SLC44A1 KCNK12 NLGN4X EXPH5 H1-3 RCN2 ODC1 MDFI TTYH1 CDH3 FBLN1 TMEM200A TCEAL5 ITGA11 OSTC SACK1D AEBP1 LUM AMHR2 CRIPTO ADGRL3 CA2 PODXL COL12A1 APCDD1 TPST1 BMP2 FGF12 CLSPN SCRG1 CCN1 GMPR GJA5 SH3RF2 NAV2 FZD7 LGALSL RHOBTB3 LURAP1L NCOR2 MYLK ENO2 RFC4 LGR5 PRAF2 PRDX4 LRIG3 LRFN5 TKT SLC37A1 KIF23 CNN3 C1QL1 CARHSP1 GGH PTP4A3 ARHGAP29 LAMC3 SOX21 RND2 ALPL ZAP70 HEY1 FEZF1 HAPLN1 SOCS1 N4BP2L1 SMIM24 SULF1 GABRA2 PKIA GJA4 PPFIBP1 CD34 MOK CACNG8 TMEM178A SLC5A12 ANKRD37 DNAJC22 EFNA1 SOX6 CENPV NID2 AK4 ADRA2C PHLDB2 DMTN NREP HMX2 SOX7 NRG1 EPX HACD1 DNAJC6 RPL39L FYN KLC3 CHAC1 SNRPN TMPRSS11E DOCK6 NHLH2 SVEP1 ARL4A GARIN5A GBP4 CENPA C19orf33 NNMT CCDC81 ERBB4 FDFT1 CLDN3 MAD2L1 FMN2 TMEM200B DLX4 TBX2 DNAH7 COL9A2 ANKS1B MYLIP FAM89A FST CDCA3 VRTN PTK7 GTSE1 STC1 EPCAM FSHR TFDP2 EPHA4 BNC1 TMEM190 PMEPA1 COL15A1 BIK RADIL LRRC4C AMN1 CYFIP2 AMOTL2 MYL4 MOCOS ST8SIA1 SEMA3B MAL2 SCT TSPAN5 FDXR LAYN C20orf203 ISL1 CCNB1 SMARCD3 MIS18A HTR1E TRMT44 SLC25A4 PTPRD POLR2C KIFC1 MSX1 DNMT3B TTN RHPN2 EIF4A2 BSG CSRNP1 DOK6 BIRC5 SRP9 POU5F1B IL11 ACSM3 CKAP4 EIF3F RUVBL1 CCDC141 CYP27A1 FAM110B SULF2 LIN28A PTPRZ1 COL14A1 MIS18BP1 TGFB1I1 SMIM10L2A ART5 GPX7 DNAJC1 CLDN11 KIF1A LHX1 EFNA5 KDELR2 TMEM47 HBA2 LMCD1 TUBB6 ENO3 OLFML3 ZSCAN1 ZNF395 NANOG LOXL1 SOX3 KCNMB4 SLC27A3 TCEAL7 MCAM CLMB FANCD2 ERVH48-1 HAS2 LAMC1 C1R JUP CHN1 CCR10 SIX3 TNNT2 HSPB6 FSTL1 ODAD3 TCIM HSPD1 FERMT2 HSPG2 VSNL1 CPXM1 SPRY1 CTHRC1 GPR143 CECR2 PRDX2 CNTNAP2 CNTFR SLC35A3 PFN2 COL9A3 ENAH LEFTY2 THBS1 CGNL1 VGLL3 NOTUM DYNC1I1 WASF1 PARD6B CKM COL11A1 TFPI2 TM4SF18 ROR1 CLDN4 PAPPA SLPI ATP1B2 RGS4 PLOD2 GATA5 GPR37 MEX3B FKBP7 PSRC1 APOA2 COL4A1 GPR176 URAD
Column: EMS151900-supplement-Extended_Data_Figure_5_Source_Data.xlsx-MLC_D38_DEG-Logfold_change_threshold_1_0

Paper: PMC7617064 (part 5 of 20)
